Paper: PMC4551565
Gene lists read by software from the paper's tables and supplementary files (Rummagene). Names were converted to human gene symbols, whatever the organism studied; row order is not kept.

Column: 12920_2015_128_MOESM5_ESM.xlsx-AD_vs_CRM-Supplemental_Table_5_Differentially_expressed_genes_in_different_groups_comparison
Genes (141): RTP4, BST2, LY6G6C, ZNF253, RNF213, PARP12, TRIM22, MAML2, UBE2L6, WDFY1, IFI44, SOCS1, CBX8, CCDC66, HCAR2, IFITM3, KLHL5, LGSN, KPTN, IFI6, OAS1, IL2RG, GHRL, IFIT5, XAF1, TMEM123, PGM5, PNOC, IL1RN, CSRNP1, HORMAD1, PARP14, TNFSF13B, TRIM5, TCN1, RELB, TAP2, TNFSF15, PHF11, TMEM140, CEACAM19, WASHC2A, AGPAT4, MYO18A, PRDM5, TRIM6, RTN1, IFIH1, PARD6B, BTN3A1, CCR1, APOBEC3B, IRF7, PML, TOR1B, PARP9, IFITM1, LOXHD1, TMEM158, RHBDF2, ACTL10, MX1, DMRTC2, ZNF528, AP1S3, PCTP, AASS, ZNF772, OAS3, CHSY1, ICAM1, IFIT2, LILRA5, IFIT3, LYSMD2, SAMHD1, LAMP3, LRP3, COL4A3, GIMAP4, MOV10, TNFAIP6, PAM, LAP3, DOCK4, SAMD9L, TRANK1, CMTR1, TREM1, IFI35, IGHMBP2, CTSB, VAMP5, LILRB5, C4BPA, ELF5, APOBEC3G, ETS2, KLHDC7B, ZBP1, EPSTI1, TRIM69, C19orf12, TTC21A, LY6E, IL1B, GBP2, ADARB2, OAS2, MSH2, CHST13, RIGI, TMEM252, ACO1, NFKBIA, SH3RF3, ACOT9, TNFAIP3, RSPH9, IFI44L, SMCO4, DAPP1, AANAT, GIMAP2, WARS1, DTX3L, SAMD9, STAT2, CHMP5, CHRNB2, RPH3AL, ZCCHC2, TLDC2, DDX60, SP140, BATF3, BTN3A2, TRIM38, PSME2, FFAR3, CDKN1A

Column: 12920_2015_128_MOESM5_ESM.xlsx-AD_vs_CF-Unnamed_0
Genes (97): CSGALNACT1, BAG2, EIF3C, PLOD1, EPHB4, CYP2A6, IFITM2, MDFIC, DDIT4, PAQR6, CLSTN3, FBN2, C4A, TMEM158, GLMP, KNDC1, MYO7B, POTEJ, RPH3A, FBN1, FLYWCH2, CDK6, AP3B2, MAF, CFD, SPP1, AHR, MSH2, IGIP, MTPAP, STK39, PPP4R4, KLRG1, DUOX2, B4GALNT3, TTC39B, G0S2, BTNL3, SSTR3, PLK3, EGR3, TCN1, FUCA1, LOXHD1, LRP3, MYH6, CENPK, RNASE6, ZC3HC1, HBEGF, CDKN1A, MICU3, HRK, TRIM36, CENPV, PCOLCE2, ATP7B, HSBP1L1, ZNF724, PTPRN2, SPRED2, GLIS3, GLIS2, FCRL1, CST3, WASHC2A, PGM5, KIF21A, DAAM2, COL5A3, TMTC1, PRORP, SLPI, KIF20B, N4BP2, TREM1, FSCN3, NSG1, LRRC32, MPIG6B, SH3RF3, CYYR1, CCR5, PAPSS1, CCR4, CYP26B1, CHRM4, ELOVL2, LGALS9C, IGHMBP2, ARG1, IRF2BPL, FCGR2C, CCDC66, FLVCR1, ZNF107, SERGEF

Column: 12920_2015_Article_128.nxml--Gene_ID
Caption: the neutrophils from CF (top 10 up and down regulated DE genes in Table **6**)  Top 10 up and down regulated differentially expressed genes in neutrophils in juvenile idiopathic arthritis with active status compared with in neutrophils in cystic fibrosis(AD vs CF)HRKZNF724PDUOX2LOC145474CFDCOL5A3KIF21AKLRG1EFHA2TRIM36LOC285847PGM5LOC100133207LRRC32RPH3AFAM21BPCOLCE2GLIS3CYP26B1TMTC1
Genes (10): PML, IFITM3, IFIH1, TRIM5, TNFAIP6, OAS1, DDX60, RNF213, MOV10, IGHMBP2

Column: 12920_2015_Article_128.nxml--Gene_symbol
Genes (17): CYP26B1, MICU3, KLRG1, TRIM36, RPH3A, WASHC2A, PCOLCE2, KIF21A, ZNF724, GLIS3, COL5A3, DUOX2, TMTC1, PGM5, HRK, CFD, LRRC32
